Paper: PMC10266420
Source: Rummagene, which extracts columns of genes from supplementary tables. Genes are given as human symbols even where the study used another organism, and not in the table's order.

Column: fimmu-14-1156039.nxml--Unnamed_0
Caption: patients with PE than in the controls, and the SMDs were above 0 ( **Table 2**)  SMD of included biomarkersCRPpro-inflammatory cytokineIL-6TNFIL-8anti-inflammatory cytokineIL-4IL-10
Genes (5): CRP, IL10, IL4, IL6, TNF
